Paper: PMC5446092
Gene lists read by software from the paper's tables and supplementary files (Rummagene). Names were converted to human gene symbols, whatever the organism studied; row order is not kept.

Column: v1.xml-Table_3-CHK1_Substrates
Genes (35): AURKB BLM BRCA2 CDC25A CDC25B CDC25C CDK1 CDKN1A CDKN1C CHEK1 CLP1 CLSPN CRB2 CSNK1D E2F6 ERRFI1 FANCD2 FANCE H2AX LATS2 MAPT MDM4 RAD51 RAD9A RASSF1 RB1 RELA RPA1 SEPTIN7 SETMAR SYK TLK1 TP53 TP73 WEE1
